Paper: PMC9095954
Source: Rummagene, which extracts columns of genes from supplementary tables. Genes are given as human symbols even where the study used another organism, and not in the table's order.

Column: fimmu-13-879575.nxml--Gene
Caption: and all experiments were performed in triplicate. The specific primer sequences are shown in **Table 2**  Sequences of siRNA and qPCR primers used in this studyIL-6IL-17ATNF-αTGF-βCXCL10MCP-1MIGIFN-αTGF- βIL-1αIL-1βIL-15IL-18IL-10CCL8CCL22CXCL17IFN-βIFN-γMIP-1αActin
Genes (11): CCL2 CCL22 CCL8 CXCL10 CXCL17 CXCL9 IL10 IL15 IL17A IL18 IL6
